Source: Rummagene, which extracts columns of genes from supplementary tables. Genes are given as human symbols even where the study used another organism, and not in the table's order.

Genes (37): BTNL8, C1orf94, C3orf52, CANX, CCNG1, CD53, CD83, CFAP68, CIAO1, CLDN23, COL2A1, COL8A2, CPTP, CREB3L2, DEPDC1, ELFN2, EPAS1, FXYD1, GOLGA8N, NECTIN4, NIPSNAP2, PARN, RMDN1, RNF26, SLC24A3, SLC38A12, SNX16, TACO1, TIMM9, TSPAN10, UNC119, UTP6, VPS9D1, WNT10B, XRCC6, ZFHX3, ZNF248
Column: 41540_2019_90_MOESM4_ESM.xlsx-BRCA_GeneSets-Unnamed_197
Caption: of the data, the clusters of co-expression (subsequently referred to as modules, Supplemental Table **2**)  Supplemental Table 2

Genes (36): C1QL1, C1orf105, C4B_2, CAPN7, CCNG2, CD68, CD84, CIP2A, CLEC2L, COL10A1, COL3A1, CRB3, CREB5, CSTPP1, DEPDC1B, ELOF1, EPS8, FZD4, GORASP1, NEK7, NIT1, PCDH1, RNF19A, RNF32, SLC25A3, SPAG1, TBC1D16, TINF2, TOB1, TTYH2, UTP6, VAT1, VPS35, XYLB, ZFP1, ZNRF3
Column: 41540_2019_90_MOESM4_ESM.xlsx-BRCA_GeneSets-Unnamed_198
Caption: of the data, the clusters of co-expression (subsequently referred to as modules, Supplemental Table **2**)  Supplemental Table 2

Genes (34): C11orf52, C5, CAPRIN1, CCNH, CD69, CD86, CFAP107, CISD2, CLEC4F, COL11A1, COL5A1, CRYBA1, DGUOK, EMC10, ERG, G0S2, GPR20, KLHDC10, LRCH3, NENF, NME7, PDPK1, RNF139, RNF40, SLC27A4, SPIDR, TBCD, TYRO3, VAT1, VPS25, WDR59, YPEL1, ZFP90, ZFR2
Column: 41540_2019_90_MOESM4_ESM.xlsx-BRCA_GeneSets-Unnamed_199
Caption: of the data, the clusters of co-expression (subsequently referred to as modules, Supplemental Table **2**)  Supplemental Table 2

Genes (36): C1orf94, C5AR2, CAPZA1, CCNI, CD70, CD96, CFAP300, CKAP2, CLIC3, COL12A1, COL5A2, CREM, CSAG2, DHCR7, EMD, ESAM, GALNT17, GRIPAP1, KLHL11, LRIG2, NIPSNAP2, NSL1, RNPS1, RPL7, SLC35A4, SQLE, TBX1, TMED10, TOM1L1, UBE2U, VPS25, WIPF2, WWP2, ZBED4, ZFPM1, ZGLP1
Column: 41540_2019_90_MOESM4_ESM.xlsx-BRCA_GeneSets-Unnamed_200
Caption: of the data, the clusters of co-expression (subsequently referred to as modules, Supplemental Table **2**)  Supplemental Table 2

Genes (34): C1orf105, C4BPA, CAPZA2, CCNJ, CD101, CD72, CDC50B, CKAP2L, CLIP4, COL16A1, COL5A3, CRISPLD1, CSK, DHDH, ENOX2, ETS1, GDF10, HDAC6, HOATZ, KLHL24, LRRTM2, MACIR, NIT1, NTAN1, PEBP1, ROGDI, RPL8, ST3GAL1, TEN1, TRIM37, WIPF2, ZBTB39, ZDHHC8, ZNF207
Column: 41540_2019_90_MOESM4_ESM.xlsx-BRCA_GeneSets-Unnamed_201
Caption: of the data, the clusters of co-expression (subsequently referred to as modules, Supplemental Table **2**)  Supplemental Table 2

Genes (35): C5orf63, CCNT2, CD160, CD74, CFAP107, CKAP5, CLU, COL18A1, COL6A1, CRLF1, CSNK1G2, DHFR, ENTPD6, F2R, GEM, HDAC7, KLHL28, LYSET, NME7, NTPCR, PERM1, RPAP1, RPL30, SNAPC4, STAU2, TEPSIN, TRIM47, TSBP1, UNC13A, ZC3H18, ZMAT5, ZNF207, ZNF23, ZNF830, ZSWIM9
Column: 41540_2019_90_MOESM4_ESM.xlsx-BRCA_GeneSets-Unnamed_202
Caption: of the data, the clusters of co-expression (subsequently referred to as modules, Supplemental Table **2**)  Supplemental Table 2

Genes (36): C6orf141, C6orf15, CARMIL1, CCPG1, CD163, CD79B, CKB, CMTM7, COL22A1, COL6A2, COXFA4L3, CRYAB, CSNK2B, DHTKD1, EPHX1, F3, GFRA2, HEMK1, KMT2C, LTBP3, NSL1, NUP133, PGP, RPL37A, RPUSD1, SNRNP35, STK3, TEX2, TMEM260, TRIM65, TUT7, VGF, ZNF319, ZNF74, ZNF830, ZNHIT3
Column: 41540_2019_90_MOESM4_ESM.xlsx-BRCA_GeneSets-Unnamed_203
Caption: of the data, the clusters of co-expression (subsequently referred to as modules, Supplemental Table **2**)  Supplemental Table 2

Genes (34): C4BPA, C8orf34, CARNMT1, CCT2, CD180, CD80, CKS1B, CNGA1, COL24A1, COL6A3, CSPG5, CSRP2, DIAPH3, EPN1, F8, GHR, HERC2, INSYN1, KMT2E, MAN2A2, MTCL2, NTAN1, NVL, PHKG2, RPS24, TAF2, TEX14, TOGARAM1, TSEN54, VRTN, ZCCHC14, ZNF248, ZNF821, ZNHIT3
Column: 41540_2019_90_MOESM4_ESM.xlsx-BRCA_GeneSets-Unnamed_204
Caption: of the data, the clusters of co-expression (subsequently referred to as modules, Supplemental Table **2**)  Supplemental Table 2

Genes (33): CCT8, CD209, CD83, CKS2, CNKSR3, COL6A6, COLEC12, CSTB, CTAG1A, DIRAS1, EPS15L1, FABP4, GIPC2, GOLM2, KRABD2, MAN2C1, NICOL1, NTPCR, OAZ2, PIERCE2, PIGQ, RRM2B, S1PR3, SOWAHA, TATDN1, TLK2, TOX4, TRAPPC14, TSGA10, WFDC5, ZDHHC7, ZNRF1, ZNRF3
Column: 41540_2019_90_MOESM4_ESM.xlsx-BRCA_GeneSets-Unnamed_205
Caption: of the data, the clusters of co-expression (subsequently referred to as modules, Supplemental Table **2**)  Supplemental Table 2

Genes (32): BMERB1, C9orf50, CASP3, CD226, CD2AP, CD84, CLCN5, CNTLN, COL7A1, COMP, CT83, CTAG2, DKC1, ERCC1, FAM13C, GJA4, HEXD, L1TD1, MAP3K4, NUP133, OAZ3, PKNOX1, RRS1, RTN4RL2, SLC38A12, SPOUT1, TBC1D31, TRAPPC6B, TSBP1, TUBD1, WNT7B, ZFHX3
Column: 41540_2019_90_MOESM4_ESM.xlsx-BRCA_GeneSets-Unnamed_206
Caption: of the data, the clusters of co-expression (subsequently referred to as modules, Supplemental Table **2**)  Supplemental Table 2

Genes (30): C16orf46, C6orf15, C8A, CASP6, CD244, CD86, CDC23, CLPTM1L, COL8A1, COPZ2, CTNNBIP1, CWH43, DLGAP5, ERCC2, FAM43A, GLDN, HIGD1A, MAP3K12, NVL, ODR4, PLXNA3, SCRIB, SEPHS2, SPRYD4, TCEA1, TOB1, TRIP11, UBALD2, WNT10B, ZFP1
Column: 41540_2019_90_MOESM4_ESM.xlsx-BRCA_GeneSets-Unnamed_207
Caption: of the data, the clusters of co-expression (subsequently referred to as modules, Supplemental Table **2**)  Supplemental Table 2

Genes (26): C8B, CASP7, CD247, CD96, CLMB, CLSPN, CNTNAP3B, COL8A2, CORIN, CUL7, CX3CL1, DNA2, ERF, FAM43B, GLI1, HK1, MAU2, OAZ2, OPN3, PMM2, SETD1A, SHOC1, TCOF1, TTC5, UBE2O, ZFP90
Column: 41540_2019_90_MOESM4_ESM.xlsx-BRCA_GeneSets-Unnamed_208
Caption: of the data, the clusters of co-expression (subsequently referred to as modules, Supplemental Table **2**)  Supplemental Table 2

Genes (29): C17orf58, CAST, CD101, CD274, CDK7, CNOT9, COL10A1, COL9A3, CORO2B, CUTA, CXADR, DNAJB6, ETHE1, GNG11, MAX, OAZ3, OR2A4, PIERCE1, POLL, SH2B1, SHARPIN, SSNA1, TERF1, TOM1L1, TRAPPC14, TTC8, UBE2Z, ZFPM1, ZFR2
Column: 41540_2019_90_MOESM4_ESM.xlsx-BRCA_GeneSets-Unnamed_209
Caption: of the data, the clusters of co-expression (subsequently referred to as modules, Supplemental Table **2**)  Supplemental Table 2

Genes (26): C9, CBARP, CD160, CD300A, CDK17, CFAP95, COA7, COL11A1, COL13A1, CORO6, CXCL1, DNAJC2, EVI5L, GPAM, LIAT1, METTL3, ODR4, OR2A7, POLM, SHISA4, SIMC1, TGS1, TRIM37, TTLL5, UNK, ZGLP1
Column: 41540_2019_90_MOESM4_ESM.xlsx-BRCA_GeneSets-Unnamed_210
Caption: of the data, the clusters of co-expression (subsequently referred to as modules, Supplemental Table **2**)  Supplemental Table 2

Genes (29): C19orf18, C8A, C9orf152, CCAR1, CD163, CD300C, CDKN2AIP, COL12A1, COL17A1, COL9A2, CPEB1, CXCL2, CYTH2, DNAJC6, EXOC6B, GPAT2, HNRNPA3, METTL17, OPN3, OTULINL, PAQR6, POLN, SLC19A1, SLC6A20, STK16, TRIM47, TXNDC16, USP6, ZNF23
Column: 41540_2019_90_MOESM4_ESM.xlsx-BRCA_GeneSets-Unnamed_211
Caption: of the data, the clusters of co-expression (subsequently referred to as modules, Supplemental Table **2**)  Supplemental Table 2

Genes (30): ARMH3, C10orf95, C19orf33, C8B, CCDC6, CD180, CD300LB, COL16A1, COL23A1, COMMD2, CPQ, CXCL3, DAP, EXOSC5, FAM107B, GPC3, HNRNPDL, NHERF2, OGA, OR2A4, PARP1, POLR3K, SLC25A32, STK32C, THEM6, TRIM65, UBR7, USP32, ZNF319, ZNF710
Column: 41540_2019_90_MOESM4_ESM.xlsx-BRCA_GeneSets-Unnamed_212
Caption: of the data, the clusters of co-expression (subsequently referred to as modules, Supplemental Table **2**)  Supplemental Table 2

Genes (29): ACTMAP, C11orf16, CCDC14, CD209, CD300LF, COL18A1, COL27A1, COMMD9, CPT1C, CXCL5, DAXX, DNMT1, F12, FAM110D, GPD1, HNRNPL, MIA2, OR2A7, PBXIP1, POU6F1, SLC39A4, SLX1A, SPMIP5, STRBP, TIGD5, TSEN54, USP9X, ZNF821, ZSWIM9
Column: 41540_2019_90_MOESM4_ESM.xlsx-BRCA_GeneSets-Unnamed_213
Caption: of the data, the clusters of co-expression (subsequently referred to as modules, Supplemental Table **2**)  Supplemental Table 2

Genes (28): C10orf143, C9, CCDC32, CD226, CDC42SE2, CDV3, CIMIP1, COL22A1, COPS7B, CPXM1, CXCL6, DBNL, DNMT3B, FAM117A, GPER1, HNRNPM, PAQR6, PCP4, POU2AF3, PPP4C, SLC45A4, SLX4, SURF1, TMEM52, TSGA10, USP36, VCPKMT, ZNRF1
Column: 41540_2019_90_MOESM4_ESM.xlsx-BRCA_GeneSets-Unnamed_214
Caption: of the data, the clusters of co-expression (subsequently referred to as modules, Supplemental Table **2**)  Supplemental Table 2

Genes (27): C20orf204, CCDC59, CD244, CDX4, CDYL, CFAP68, CHCT1, COL24A1, COLEC11, COQ2, CPXM2, CXCL8, DCAF15, DOCK7, FAM124A, FAM3A, GPIHBP1, PARP1, PEA15, PRPF6, SLC52A2, SMIM32, SURF2, TMEM65, TUBD1, UTP18, VIPAS39
Column: 41540_2019_90_MOESM4_ESM.xlsx-BRCA_GeneSets-Unnamed_215
Caption: of the data, the clusters of co-expression (subsequently referred to as modules, Supplemental Table **2**)  Supplemental Table 2

Genes (27): BRME1, C10orf95, CA12, CCDC91, CD247, CEBPA, CEBPZOS, COLEC12, COLGALT2, COX5A, CPZ, CSTPP1, CXCL17, DDA1, DONSON, FAM124B, GPR4, HOOK2, PBXIP1, PEX11B, PRR14, SMAGP, SURF6, TMEM68, UBALD2, VEZF1, VTI1B
Column: 41540_2019_90_MOESM4_ESM.xlsx-BRCA_GeneSets-Unnamed_216
Caption: of the data, the clusters of co-expression (subsequently referred to as modules, Supplemental Table **2**)  Supplemental Table 2

Genes (27): C11orf16, C11orf52, CABCOCO1, CCDC110, CD274, CEBPE, CENPC, COMP, CORO1C, COX7B, CRIM1, CYB5R2, DDAH2, DPYSL5, EPCIP, FAM162B, GPR85, HP1BP3, PCP4, PEX19, PRR22, SMS, SNRNP25, SWI5, TMEM70, UBE2O, WDR20
Column: 41540_2019_90_MOESM4_ESM.xlsx-BRCA_GeneSets-Unnamed_217
Caption: of the data, the clusters of co-expression (subsequently referred to as modules, Supplemental Table **2**)  Supplemental Table 2

Genes (27): CABP4, CCDC112, CD300A, CELF2, CEP19, CFAP300, COPZ2, CP, CPSF3, CRISPLD2, CYP7B1, DDX41, DSN1, FAM50A, FAT4, GPR146, HSF4, MKNK1, PEA15, PFDN2, PRSS8, SPNS1, TARBP2, TMEM231, UBE2Z, WDR25, WDR45B
Column: 41540_2019_90_MOESM4_ESM.xlsx-BRCA_GeneSets-Unnamed_218
Caption: of the data, the clusters of co-expression (subsequently referred to as modules, Supplemental Table **2**)  Supplemental Table 2

Genes (28): CA1, CACFD1, CCDC121, CD300C, CEP44, CERK, CHCT1, CORIN, CPAMD8, CRTAP, CRYBB2, CYP24A1, DDX49, DTD1, FAM50B, FAXDC2, GPRASP1, HOATZ, HSPBAP1, MPPE1, PEX11B, PFKFB2, PSPN, SPSB3, TBC1D13, TOP1MT, UNK, WIPI1
Column: 41540_2019_90_MOESM4_ESM.xlsx-BRCA_GeneSets-Unnamed_219
Caption: of the data, the clusters of co-expression (subsequently referred to as modules, Supplemental Table **2**)  Supplemental Table 2

Genes (27): BRME1, CA5A, CACNA1D, CCDC126, CD300LB, CEP63, CETP, CORO2B, CPNE2, CRTC3, CYP26B1, DDX56, DTL, FAM53B, FCER1A, GPSM1, HYAL2, MRI1, PEX19, PGBD2, PYROXD2, SRRM3, THAP4, TPD52, USP6, XRCC3, XYLT2
Column: 41540_2019_90_MOESM4_ESM.xlsx-BRCA_GeneSets-Unnamed_220
Caption: of the data, the clusters of co-expression (subsequently referred to as modules, Supplemental Table **2**)  Supplemental Table 2

Genes (28): CA10, CACNA1F, CD300LF, CEP70, CFP, CORO6, COXFA4L3, CPNE8, CSDC2, CSTF2, CYP27A1, DEDD2, DTYMK, EPCIP, FAM90A1, FGD5, GPX3, HYAL3, MSANTD2, PFDN2, PI4KB, RAB11FIP3, SNX16, STUB1, TRAM1, USP32, YY1, ZNF480
Column: 41540_2019_90_MOESM4_ESM.xlsx-BRCA_GeneSets-Unnamed_221
Caption: of the data, the clusters of co-expression (subsequently referred to as modules, Supplemental Table **2**)  Supplemental Table 2

Genes (25): CA14, CACNA2D2, CCDC174, CDC42SE2, CEP83, CGAS, COX7A1, CRABP1, CSMD1, CSTF3, CYP39A1, DFFA, FGF7, IDS, INSYN1, MTF1, NIBAN2, PFKFB2, PIAS3, RAB26, SPAG1, TAMALIN, TMEM44, TRAPPC9, ZBTB1
Column: 41540_2019_90_MOESM4_ESM.xlsx-BRCA_GeneSets-Unnamed_222
Caption: of the data, the clusters of co-expression (subsequently referred to as modules, Supplemental Table **2**)  Supplemental Table 2

Genes (27): CA1, CABP1, CACNB3, CCNDBP1, CDX4, CEP97, CHIT1, CPEB1, CREB3L2, CSMD2, CTDP1, CYYR1, DFFB, DUT, FAM131A, GREM2, MTG1, PGBD2, PIERCE2, PIGC, RAB34, SPIDR, SULT1A1, TMEM106C, TYW2, USP36, ZBTB21
Column: 41540_2019_90_MOESM4_ESM.xlsx-BRCA_GeneSets-Unnamed_223
Caption: of the data, the clusters of co-expression (subsequently referred to as modules, Supplemental Table **2**)  Supplemental Table 2

Genes (27): BMERB1, CA5A, CABP5, CACNG1, CCNG1, CEBPA, CEP120, CHN1, CPQ, CREB5, CSRP1, CTNNAL1, DAB2IP, DGKZ, DYRK4, FAM163A, FHL1, IFT172, MTMR11, PI4KB, PIGM, SQLE, SULT1A2, TMEM141, TRPM5, UTP18, ZBTB25
Column: 41540_2019_90_MOESM4_ESM.xlsx-BRCA_GeneSets-Unnamed_224
Caption: of the data, the clusters of co-expression (subsequently referred to as modules, Supplemental Table **2**)  Supplemental Table 2

Genes (27): C16orf46, CA10, CACNA1E, CACNG4, CCNG2, CEBPE, CEP290, CHST2, CPT1C, CST1, CTPS1, DACT2, DHDDS, E2F1, FAM167B, FHL5, GUCY1A1, IKZF4, PIAS3, PIP5K1A, RAG2, ST3GAL1, SULT1A4, TMEM203, TSNARE1, VEZF1, ZC2HC1C
Column: 41540_2019_90_MOESM4_ESM.xlsx-BRCA_GeneSets-Unnamed_225
Caption: of the data, the clusters of co-expression (subsequently referred to as modules, Supplemental Table **2**)  Supplemental Table 2

Genes (27): CA14, CACNA1H, CADM2, CCNH, CELF2, CEPT1, CHST11, CLMB, CPXM1, CREM, CST2, CTSV, DAPL1, DHPS, E2F2, FILIP1, GFUS, GUCY1B1, IL17RC, MYH3, PIGC, PMF1, REM2, SLC35D4, SLX9, STAU2, ZC3H6
Column: 41540_2019_90_MOESM4_ESM.xlsx-BRCA_GeneSets-Unnamed_226
Caption: of the data, the clusters of co-expression (subsequently referred to as modules, Supplemental Table **2**)  Supplemental Table 2

Genes (28): C17orf58, CABP1, CACNA1I, CADPS2, CCNI, CERK, CETN3, CHST12, CPXM2, CRISPLD1, CST3, CUL1, DAZAP1, DHX34, E2F6, FAM219A, FLI1, GYG2, IL17RE, MYO15B, PIGM, PMF1-BGLAP, REXO5, STK3, TAOK2, TMEM245, WDR45B, ZC3H14
Column: 41540_2019_90_MOESM4_ESM.xlsx-BRCA_GeneSets-Unnamed_227
Caption: of the data, the clusters of co-expression (subsequently referred to as modules, Supplemental Table **2**)  Supplemental Table 2

Genes (28): CABP5, CACNA1S, CAMK2N1, CCNJ, CETP, CFAP36, CIITA, CPZ, CRLF1, CST4, CUL2, DBN1, DLX3, E2F7, FAM241B, FLT1, HCAR3, INAFM1, LIAT1, PIP5K1A, PMVK, RGS11, TAF2, TBC1D10B, TOR1A, UBE2V2, WIPI1, ZCWPW2
Column: 41540_2019_90_MOESM4_ESM.xlsx-BRCA_GeneSets-Unnamed_228
Caption: of the data, the clusters of co-expression (subsequently referred to as modules, Supplemental Table **2**)  Supplemental Table 2

Genes (29): C19orf18, CACNA1E, CACNB1, CAMKK1, CCNT2, CFP, CGGBP1, CKM, CRIM1, CRYAB, CTDSP2, CWF19L1, DCBLD2, DLX4, E2F8, FARS2, FLT4, HECW2, INPP5A, NAA40, PMF1, POGK, RHBDF1, TATDN1, TBC1D24, TOR1B, UBE2W, XYLT2, ZFP2
Column: 41540_2019_90_MOESM4_ESM.xlsx-BRCA_GeneSets-Unnamed_229
Caption: of the data, the clusters of co-expression (subsequently referred to as modules, Supplemental Table **2**)  Supplemental Table 2

Genes (27): C19orf33, CACNA1H, CACNB2, CAMSAP3, CCN2, CCPG1, CGAS, CHCHD1, CLEC2B, CRISPLD2, CRYBG3, DCX, DMAC2, ECHDC3, FARSA, FOXP2, INPP5B, NANOS3, PMF1-BGLAP, POLR3C, RHOT2, STEEP1, TBC1D31, TBL3, TOR2A, ZFYVE21, ZNF480
Column: 41540_2019_90_MOESM4_ESM.xlsx-BRCA_GeneSets-Unnamed_230
Caption: of the data, the clusters of co-expression (subsequently referred to as modules, Supplemental Table **2**)  Supplemental Table 2

Genes (27): ACTMAP, CACNA1I, CACNG2, CCSER1, CHD1, CHIT1, CLEC2D, CRTAP, CSRNP3, CTHRC1, CYFIP1, DDIT4, DMPK, ECT2, FBXL18, FOXS1, HES5, INSR, NBEAL2, PMVK, PPOX, RNF26, TCEA1, TELO2, TRAF2, UBXN2B, ZMAT1
Column: 41540_2019_90_MOESM4_ESM.xlsx-BRCA_GeneSets-Unnamed_231
Caption: of the data, the clusters of co-expression (subsequently referred to as modules, Supplemental Table **2**)  Supplemental Table 2

Genes (27): CACNA1S, CACNG3, CANT1, CCT2, CHD6, CHN1, CIMIP1, CLEC4A, CRTC3, CSRP2, CTIF, DARS2, DEFB1, DMWD, EEF1E1, FBXL19, FREM1, HEY1, IQCN, POGK, PPP1R15B, RNF32, TCOF1, THOC6, TRIM32, UQCRB, ZNF25
Column: 41540_2019_90_MOESM4_ESM.xlsx-BRCA_GeneSets-Unnamed_232
Caption: of the data, the clusters of co-expression (subsequently referred to as modules, Supplemental Table **2**)  Supplemental Table 2

Genes (27): C20orf204, CACNB1, CACNG5, CAP2, CCT8, CHM, CHST2, CLEC4C, CSDC2, CSTB, CTSK, DBF4, DENND2A, DNAAF5, FBXO17, FRMD4B, HEYL, ITIH4, NBPF12, POLR3C, PPP2R5A, RNF40, TERF1, THUMPD1, TRUB2, UTP23, ZNF326
Column: 41540_2019_90_MOESM4_ESM.xlsx-BRCA_GeneSets-Unnamed_233
Caption: of the data, the clusters of co-expression (subsequently referred to as modules, Supplemental Table **2**)  Supplemental Table 2

Genes (27): CA12, CACNB2, CADM3, CAPN8, CD2AP, CHMP2B, CHST11, CLEC5A, CSMD1, CT83, CTSO, DBF4B, DENND2C, DNAJB1, EIF4E2, FBXO24, FRZB, HGF, NBPF19, PPOX, PRCC, RNF208, TGS1, TLNRD1, TTC1, VCPIP1, ZNF410
Column: 41540_2019_90_MOESM4_ESM.xlsx-BRCA_GeneSets-Unnamed_234
Caption: of the data, the clusters of co-expression (subsequently referred to as modules, Supplemental Table **2**)  Supplemental Table 2

Genes (26): CABCOCO1, CACNG2, CAPN9, CD58, CHORDC1, CHST12, CLEC7A, CSMD2, CTTNBP2, CWH43, DBI, DEPP1, DNAJB2, EIF4EBP1, FBXO27, FXYD1, HIGD1B, ITSN2, NDST2, PGAP6, PPP1R15B, PRDX6, RNPS1, TUBB4B, VIRMA, ZNF460
Column: 41540_2019_90_MOESM4_ESM.xlsx-BRCA_GeneSets-Unnamed_235
Caption: of the data, the clusters of co-expression (subsequently referred to as modules, Supplemental Table **2**)  Supplemental Table 2

Genes (27): CABP4, CACNG3, CALB1, CAPN13, CDC23, CHP1, CIITA, CLEC10A, CSRP1, CX3CL1, CXCL14, DBR1, DIAPH2, DNAJB12, EIPR1, FBXO46, FZD4, JADE2, NEK9, PPP2R5A, PRPF3, ROGDI, THEM6, TMEM186, UBAC1, VPS28, ZNF510
Column: 41540_2019_90_MOESM4_ESM.xlsx-BRCA_GeneSets-Unnamed_236
Caption: of the data, the clusters of co-expression (subsequently referred to as modules, Supplemental Table **2**)  Supplemental Table 2

Genes (23): CACFD1, CACNG5, CALCA, CAPSL, CKM, CLEC12A, CST1, CXADR, DCAF4, DKK1, DNAJC8, ELAVL1, FBXW9, G0S2, HP, JAG2, NISCH, PRCC, PRUNE1, RADX, RPAP1, TIGD5, ZXDB
Column: 41540_2019_90_MOESM4_ESM.xlsx-BRCA_GeneSets-Unnamed_237
Caption: of the data, the clusters of co-expression (subsequently referred to as modules, Supplemental Table **2**)  Supplemental Table 2

Genes (24): CACNA1D, CADM3, CALCB, CARD10, CDK7, CISD1, CLEC2B, CST2, CXCL1, CYB5R3, DCLRE1B, DNAJC11, ELOA, FDX2, GALNT17, KHNYN, NOL9, PRDX6, PSEN2, RPUSD1, TMEM52, TNFRSF6B, UCP3, WDR97
Column: 41540_2019_90_MOESM4_ESM.xlsx-BRCA_GeneSets-Unnamed_238
Caption: of the data, the clusters of co-expression (subsequently referred to as modules, Supplemental Table **2**)  Supplemental Table 2

Genes (23): CACNA1F, CALCR, CARD19, CDK17, CLCN3, CLEC2D, CLNK, CST3, CXCL2, CYP1B1, DDC, DELE1, DLX5, DNASE1L1, FEM1A, GDF10, HRC, NTAQ1, PRPF3, PSMB4, TMEM65, TRAF7, ULK1
Column: 41540_2019_90_MOESM4_ESM.xlsx-BRCA_GeneSets-Unnamed_239
Caption: of the data, the clusters of co-expression (subsequently referred to as modules, Supplemental Table **2**)  Supplemental Table 2

Genes (26): CACNA2D2, CALB1, CAMK1G, CDKN2AIP, CLDND1, CLEC4A, CLSTN3, CST4, CXCL3, CYP26A1, DDIAS, DLX6, DNAI7, DNASE2, EME1, FIZ1, GEM, HSD17B14, KIAA1143, NPFF, PRUNE1, PSMD4, TMEM67, TRAP1, UQCRQ, YTHDF3
Column: 41540_2019_90_MOESM4_ESM.xlsx-BRCA_GeneSets-Unnamed_240
Caption: of the data, the clusters of co-expression (subsequently referred to as modules, Supplemental Table **2**)  Supplemental Table 2

Genes (23): CACNB3, CALCA, CAMK2A, CLEC4C, CLINT1, CMKLR1, CTDSP2, CXCL5, CYS1, DDIT3, DNM2, EMG1, FKBP8, GFAP, HSPB6, KLC1, PSEN2, PYGO2, RTEL1, TMEM68, TSC2, URM1, YWHAZ
Column: 41540_2019_90_MOESM4_ESM.xlsx-BRCA_GeneSets-Unnamed_241
Caption: of the data, the clusters of co-expression (subsequently referred to as modules, Supplemental Table **2**)  Supplemental Table 2

Genes (24): CACNG1, CALCB, CAMK2N2, CCN2, CLEC5A, CLIP1, CNP, CXCL6, CYTH3, DMD, DNPH1, ENO1, FKBPL, GFRA2, HSPB7, KLHDC8B, NPIPA1, PSMB4, RAB3GAP2, RTN4RL2, TMEM70, TSR3, WDR5, ZBTB10
Column: 41540_2019_90_MOESM4_ESM.xlsx-BRCA_GeneSets-Unnamed_242
Caption: of the data, the clusters of co-expression (subsequently referred to as modules, Supplemental Table **2**)  Supplemental Table 2

Genes (26): CACNG4, CALCR, CAMKK2, CASD1, CDV3, CLEC7A, CLN6, CNTRL, CTHRC1, CXCL8, DDX1, DMRTA1, DNTTIP1, DYNC2I2, ENTPD2, FKRP, GGTA1, HYAL1, KLHL18, NPIPA8, PSMD4, RAB13, SEPHS2, TMEM231, TUFM, ZC3H3
Column: 41540_2019_90_MOESM4_ESM.xlsx-BRCA_GeneSets-Unnamed_243
Caption: of the data, the clusters of co-expression (subsequently referred to as modules, Supplemental Table **2**)  Supplemental Table 2

Genes (24): CADM2, CAMK1G, CAMKV, CASKIN1, CDYL, CLEC10A, CLPX, COL4A3, CTIF, CXCL16, DMRTC2, DOC2B, FLOT1, GHR, ID1, KMT2A, NR1D2, PYGO2, RAB25, SETD1A, TOP1MT, TXNDC11, WDR45, ZFAND1
Column: 41540_2019_90_MOESM4_ESM.xlsx-BRCA_GeneSets-Unnamed_244
Caption: of the data, the clusters of co-expression (subsequently referred to as modules, Supplemental Table **2**)  Supplemental Table 2

Genes (26): CADPS2, CAMK2A, CAPN5, CASP9, CEBPZOS, CLEC12A, CMAS, COL4A4, CTSK, CXCL17, DAB2, DDX39A, DNAH11, DOHH, EPCAM, FOSL1, GIMAP1, ID3, NSUN5, RAB3GAP2, RABIF, SH2B1, TPD52, UBALD1, WDR55, ZFAT
Column: 41540_2019_90_MOESM4_ESM.xlsx-BRCA_GeneSets-Unnamed_245
Caption: of the data, the clusters of co-expression (subsequently referred to as modules, Supplemental Table **2**)  Supplemental Table 2

Genes (24): CAMK2N1, CAMK2N2, CARD18, CATSPER3, CENPC, CMC1, CORO1A, CTSO, CYB5R2, DACT1, DDX51, DNER, DOT1L, ERCC6L, FOXP4, GIMAP4, KMT5B, RAB13, RBBP5, SHISA4, TRAM1, UBE2I, ZBTB26, ZFP41
Column: 41540_2019_90_MOESM4_ESM.xlsx-BRCA_GeneSets-Unnamed_246
Caption: of the data, the clusters of co-expression (subsequently referred to as modules, Supplemental Table **2**)  Supplemental Table 2

Genes (25): CAMKK1, CAMKK2, CASR, CATSPERB, CEP19, CLK3, CMPK1, COTL1, CTTNBP2, CYP2J2, DACT3, DDX54, DNMT3A, DPP9, ERFE, FRAT2, GIMAP6, IGFBP7, KPNA6, RAB25, RBM8A, SLC6A20, TRAPPC9, UBFD1, ZBTB34
Column: 41540_2019_90_MOESM4_ESM.xlsx-BRCA_GeneSets-Unnamed_247
Caption: of the data, the clusters of co-expression (subsequently referred to as modules, Supplemental Table **2**)  Supplemental Table 2

Genes (26): CAMKV, CAMSAP3, CATSPERE, CEP44, CLNK, CMTM6, CPM, CXCL14, CYP7B1, DCBLD1, DDX55, DOCK3, DSP, ESCO2, FURIN, GIMAP7, IGSF10, KRABD4, NHERF2, NSUN6, RABIF, RBM34, TRIQK, UBN1, ZDHHC12, ZHX1
Column: 41540_2019_90_MOESM4_ESM.xlsx-BRCA_GeneSets-Unnamed_248
Caption: of the data, the clusters of co-expression (subsequently referred to as modules, Supplemental Table **2**)  Supplemental Table 2

Genes (26): CAPN5, CATSPERG, CATSPERZ, CEP63, CLSTN3, CNBP, CPVL, CYP24A1, DCHS1, DEPDC1, DOK5, DTNBP1, ESPL1, FZR1, GIMAP8, IL11RA, LAMB2, NXF1, RADX, RBBP5, RBM41, SLC35H1, TYW2, UNKL, ZMAT2, ZNF7
Column: 41540_2019_90_MOESM4_ESM.xlsx-BRCA_GeneSets-Unnamed_249
Caption: of the data, the clusters of co-expression (subsequently referred to as modules, Supplemental Table **2**)  Supplemental Table 2

Genes (27): CANT1, CARD18, CAV3, CBLN2, CEP70, CMKLR1, CNOT2, CR1L, CYB5R3, CYP26B1, DCN, DEPDC1B, DPYS, DUS3L, ESX1, GADD45GIP1, GIPC2, IL33, LARS2, OFD1, RBM8A, RCOR3, SLX1A, TRPM5, UPK3A, ZMYND19, ZNF16
Column: 41540_2019_90_MOESM4_ESM.xlsx-BRCA_GeneSets-Unnamed_250
Caption: of the data, the clusters of co-expression (subsequently referred to as modules, Supplemental Table **2**)  Supplemental Table 2

Genes (27): CAP2, CASR, CBR4, CCBE1, CEP83, CNOT6, CNP, COP1, CYP1B1, CYP27A1, DDR2, DGUOK, DSC2, DUSP8, ESYT2, GAL3ST1, GJA4, INHBB, LENG8, LRP6, OGG1, RBM34, SLX4, TSNARE1, UQCRC2, ZNF34, ZNF79
Column: 41540_2019_90_MOESM4_ESM.xlsx-BRCA_GeneSets-Unnamed_251
Caption: of the data, the clusters of co-expression (subsequently referred to as modules, Supplemental Table **2**)  Supplemental Table 2

Genes (26): CAPN8, CBX4, CCDC7, CEP97, CNOT6L, CNTRL, CR2, CYP26A1, CYP39A1, DENND5A, DHCR7, DSC3, DVL1, EXO1, GALR3, GFUS, GLA, INMT, LIMD1, OGT, RBM41, RIT1, SMIM32, USP7, ZNF189, ZNF250
Column: 41540_2019_90_MOESM4_ESM.xlsx-BRCA_GeneSets-Unnamed_252
Caption: of the data, the clusters of co-expression (subsequently referred to as modules, Supplemental Table **2**)  Supplemental Table 2

Genes (25): CAPN9, CATSPERZ, CC2D2A, CCDC9, CEP120, CNOT8, COL4A3, CREG1, CYP27C1, CYYR1, DEPDC7, DHDH, DSG1, DVL3, EXOSC9, GATAD2A, GLDN, INPP1, LRRC37A2, OR7A10, RCOR3, RNF2, VKORC1, ZNF251, ZNF584
Column: 41540_2019_90_MOESM4_ESM.xlsx-BRCA_GeneSets-Unnamed_253
Caption: of the data, the clusters of co-expression (subsequently referred to as modules, Supplemental Table **2**)  Supplemental Table 2

Genes (25): CAPN13, CAV3, CCDC15, CCDC33, CEP290, COA5, COL4A4, COP1, CRLF3, CYS1, DAB2IP, DGKI, DHFR, DSG2, DXO, EZH2, GBF1, GLI1, ISLR2, LRRFIP1, OS9, RNF115, TMEM8B, UBE2V2, WDR24
Column: 41540_2019_90_MOESM4_ESM.xlsx-BRCA_GeneSets-Unnamed_254
Caption: of the data, the clusters of co-expression (subsequently referred to as modules, Supplemental Table **2**)  Supplemental Table 2

Genes (23): CAPSL, CCBE1, CCDC24, CCDC70, CEPT1, CERT1, CORO1A, CRTAM, CYTH3, DACT2, DHTKD1, DSG3, DYRK1B, FADS2, GCDH, GNAL, LYST, OTUD3, RFX5, RNF187, SNN, UBE2W, WDR90
Column: 41540_2019_90_MOESM4_ESM.xlsx-BRCA_GeneSets-Unnamed_255
Caption: of the data, the clusters of co-expression (subsequently referred to as modules, Supplemental Table **2**)  Supplemental Table 2

Genes (23): CARD10, CCDC144A, CCDC30, CCDC7, CETN2, COMMD4, COTL1, CRYGB, DAPL1, DHX37, DIO2, DTNB, EBP, GET4, GNG2, ITGA7, MACF1, PARP6, RIT1, RNF207, SNRNP25, WFIKKN1, ZNF572
Column: 41540_2019_90_MOESM4_ESM.xlsx-BRCA_GeneSets-Unnamed_256
Caption: of the data, the clusters of co-expression (subsequently referred to as modules, Supplemental Table **2**)  Supplemental Table 2

Genes (20): CARD19, CCDC40, CCDC9, CETN3, COMMD8, CPM, CSF1, DAZAP1, DIAPH3, DIP2C, DTX4, GNG11, ITIH3, MAGI1, RNF2, RNPEP, SPNS1, UBXN2B, WHRN, ZNF623
Column: 41540_2019_90_MOESM4_ESM.xlsx-BRCA_GeneSets-Unnamed_257
Caption: of the data, the clusters of co-expression (subsequently referred to as modules, Supplemental Table **2**)  Supplemental Table 2

Genes (26): CCDC177, CCDC33, CCDC57, CFAP36, COMMD10, CPVL, CSF1R, DAB2, DBN1, DIRAS1, DIRAS3, DNAI7, DUOX1, ECH1, GIPC1, GPAM, ITIH5, MAGT1, PCDHA3, RNF115, RPRD2, RUMY1, SPSB3, UQCRB, XPO6, ZNF696
Column: 41540_2019_90_MOESM4_ESM.xlsx-BRCA_GeneSets-Unnamed_258
Caption: of the data, the clusters of co-expression (subsequently referred to as modules, Supplemental Table **2**)  Supplemental Table 2

Genes (24): CCDC181, CCDC70, CGGBP1, COPB1, CR1L, CSF2RA, DACT1, DCBLD2, DKC1, DRC2, DUOX2, ECSIT, FAM81A, GJA3, GPAT2, ITM2A, LMBR1L, PCNX2, RNF187, RPS6KC1, SRRM3, UTP23, YJEFN3, ZNF704
Column: 41540_2019_90_MOESM4_ESM.xlsx-BRCA_GeneSets-Unnamed_259
Caption: of the data, the clusters of co-expression (subsequently referred to as modules, Supplemental Table **2**)  Supplemental Table 2

Genes (22): CCDC144A, CCDC74A, CCIN, CHCHD1, COPB2, CSF2RB, DACT3, DCX, DKK2, DKKL1, DUOXA1, EEFSEC, GNA11, GPC3, ITSN1, RNF207, RRP15, SACK1D, STUB1, VCPIP1, YPEL3, ZNF706
Column: 41540_2019_90_MOESM4_ESM.xlsx-BRCA_GeneSets-Unnamed_260
Caption: of the data, the clusters of co-expression (subsequently referred to as modules, Supplemental Table **2**)  Supplemental Table 2

Genes (22): CASD1, CCKAR, CHD1, COPS2, CR2, CSF3R, DCBLD1, DDIT4, DKK3, DLGAP5, DUSP7, EHD1, FAM111B, GNA12, GPD1, JAG1, MAP2K7, PER3, RNPEP, RUSC1, VIRMA, ZDHHC1
Column: 41540_2019_90_MOESM4_ESM.xlsx-BRCA_GeneSets-Unnamed_261
Caption: of the data, the clusters of co-expression (subsequently referred to as modules, Supplemental Table **2**)  Supplemental Table 2

Genes (23): CASKIN1, CCDC177, CCDC83, CCKBR, CHD6, COPS4, CREG1, CST7, DCHS1, DEFB1, DLC1, DMAP1, DYNC1I1, GNL1, GPER1, JAK1, MAP3K2, PGGHG, RPRD2, SULT1A1, TIMCC, VPS28, ZDHHC24
Column: 41540_2019_90_MOESM4_ESM.xlsx-BRCA_GeneSets-Unnamed_262
Caption: of the data, the clusters of co-expression (subsequently referred to as modules, Supplemental Table **2**)  Supplemental Table 2

Genes (24): CASP9, CCDC181, CCDC87, CCL15, CHM, COQ5, CRLF3, CSTA, DCN, DENND2A, DMKN, DNAJB5, DZIP1, EID2, FAM178B, GPANK1, GPIHBP1, JAM2, LOC730098, PHACTR4, RPS6KC1, SCAMP3, SULT1A2, ZKSCAN2
Column: 41540_2019_90_MOESM4_ESM.xlsx-BRCA_GeneSets-Unnamed_263
Caption: of the data, the clusters of co-expression (subsequently referred to as modules, Supplemental Table **2**)  Supplemental Table 2

Genes (23): CASQ1, CCIN, CCL16, CFAP184, CHMP2B, COQ10B, CRTAM, CTLA4, DDR2, DENND2C, DMRT1, DNM1, ECHDC1, EIF2AK1, GPKOW, GPR4, MBTD1, PHC1, RRP15, SCYL3, SULT1A4, WDR97, ZMYM3
Column: 41540_2019_90_MOESM4_ESM.xlsx-BRCA_GeneSets-Unnamed_264
Caption: of the data, the clusters of co-expression (subsequently referred to as modules, Supplemental Table **2**)  Supplemental Table 2

Genes (23): CCKAR, CCL24, CHORDC1, CPEB3, CRYBG2, CTRL, DENND5A, DEPP1, DNA2, DNAAF19, DNM3, EDN1, EIF2B4, FANCB, GPR108, GPR85, KCNA5, MDM4, NTAQ1, PHF1, RUSC1, SDCCAG8, ZNF48
Column: 41540_2019_90_MOESM4_ESM.xlsx-BRCA_GeneSets-Unnamed_265
Caption: of the data, the clusters of co-expression (subsequently referred to as modules, Supplemental Table **2**)  Supplemental Table 2

Genes (23): CATSPER3, CCDC106, CCKBR, CCR3, CHP1, CPEB4, CRYGB, CTSA, DEPDC7, DIAPH2, DNAJB6, EDN3, EIF2B5, FANCD2, GPR137, GPR146, KCNA6, MEIOC, PHF2, SDE2, SYT7, YBX2, ZNF174
Column: 41540_2019_90_MOESM4_ESM.xlsx-BRCA_GeneSets-Unnamed_266
Caption: of the data, the clusters of co-expression (subsequently referred to as modules, Supplemental Table **2**)  Supplemental Table 2

Paper: PMC6459838 (part 5 of 35)
